Paper: PMC5574083
Source: Rummagene, which extracts columns of genes from supplementary tables. Genes are given as human symbols even where the study used another organism, and not in the table's order.

Column: 12937_2017_274_MOESM1_ESM.docx-0-Additional_file_1_Information_on_the_50_SNPs_included_in_this_study1_1
Caption: Based on a review of genome-wide association studies (GWAS) until 20**1**  Information on the 50 SNPs included in this study. The individual SNPs are grouped according to their associated trait. (DOCX 19 kb)
Genes (40): PRKD1, MAP2K5, LYPLAL1, MSRA, PTBP2, QPCTL, SEC16B, CTNNBL1, TMEM160, PCSK1, NFE2L3, HOXC13, LRP1B, ADAMTS9, MC4R, GNPDA2, SLC39A8, RPL27A, GRB14, LY86, NUDT3, VEGFA, PFKP, DNAJC27, NRXN3, PTER, GPRC5B, NPC1, LINGO2, RSPO3, MTIF3, TRA2B, CPEB4, TNNI3K, FTO, KCTD15, FAIM2, MAF, NEGR1, MTCH2
